Paper: PMC5770808
Source: Rummagene, which extracts columns of genes from supplementary tables. Genes are given as human symbols even where the study used another organism, and not in the table's order.

Column: fimmu-08-01751.nxml--Target
Caption: human content for therapeutic settings combined with Fc engineering have enabled the approval of 2**1**  United States FDA-approved therapeutic antibodies to treat cancer as of July 30, 2017CD20HER2CD52EGFRVEGFCTLA-4VEGFR2PD-1GD2CD38SLAMF7PD-L1PDGFRA
Genes (10): ERBB2, KDR, PDGFRA, CD52, CTLA4, SLAMF7, VEGFA, EGFR, CD274, CD38
